Paper: PMC4441479
Source: Rummagene, which extracts columns of genes from supplementary tables. Genes are given as human symbols even where the study used another organism, and not in the table's order.

Column: pgen.1005252.s006.pdf-0-Unnamed_2
Caption: shared with the L1 ORF1p RNP interactome defined in our previous paper (Table 1, **S1 Table**)  Detailed summary of MS analyses of proteins that co-IP with FLAG-tagged ZAP complexes from 293T cells.(PDF)  Click here for additional data file
Genes (46): CAPRIN1, DDX18, DHX57, AIFM1, FXR2, DDX6, AKAP8, KPNA2, G3BP1, EXOSC8, DCAF7, GTF3C3, CAD, KRI1, FXR1, G3BP2, DNAJA1, CCT3, CHD4, HSPH1, GTF3C1, GTF2I, GNL3, HNRNPA0, LARP1, ELAVL1, DNAJA2, ERP44, HP1BP3, CCT6A, FTSJ3, EPRS1, TCP1, CCT7, HNRNPUL1, CSDE1, HSPA4, GRPEL1, CCT4, GTPBP4, CCDC86, DHX30, CCT2, ILF2, HDAC1, IGF2BP3
